Gene lists read by software from the paper's tables and supplementary files (Rummagene). Names were converted to human gene symbols, whatever the organism studied; row order is not kept.

Genes (54): ABCC8 KMT2D CREBBP UCP2 UCN2 SLC16A1 GCG KDM6A HADH EIF2S3 GPC3 SLC25A36 CACNA1C STX5 PTEN VEGFA IRS1 EP300 PPARGC1A MPI USH1C HK1 ADRB3 SIRT1 AKT2 PGM1 ALG3 TRMT10A HRAS PPARG HNF4A NSD1 DNAJC3 KCNJ11 SOX6 KCNQ1 PPARGC1B IRS2 ENPP1 MAFA APOM GCK HNF1A FOXA2 PMM2 ALG6 INSR MAGEL2 GLUD1 YARS1 CDKN1C PDPK1 INS CACNA1D
Column: JMD2-66-e70045-s001.docx-0-GENE

Paper: PMC12476969
